Gene lists read by software from the paper's tables and supplementary files (Rummagene). Names were converted to human gene symbols, whatever the organism studied; row order is not kept.

Genes (21): KIT, NANOS2, CD2, VPS8, PAX7, CD14, ID4, CALR, PLPPR3, BMI1, TUBA3D, UTF1, EOMES, TKTL1, UCHL1, ITGA6, RPS19, DMRT1, ZBTB16, DNMT1, PIWIL4
Column: 40104_2025_1340_MOESM2_ESM.xlsx-Sheet1-cell_type_marker_genes

Genes (10): DMRTC2, SYCP3, ZPBP, PIWIL1, SPATA16, DMC1, SYCP1, SYCE1, MEIOB, SYCP2
Column: 40104_2025_1340_MOESM2_ESM.xlsx-Sheet1-Unnamed_1

Genes (8): TNP2, PRM2, PRM1, TNP1, SPAG6, CELF3, ACRV1, YPEL4
Column: 40104_2025_1340_MOESM2_ESM.xlsx-Sheet1-Unnamed_2

Genes (6): PRM2, SPACA1, PRM1, TNP1, GLCE, TNP2
Column: 40104_2025_1340_MOESM2_ESM.xlsx-Sheet1-Unnamed_3

Genes (6): SOX9, CLU, WFDC2, AMH, FATE1, WT1
Column: 40104_2025_1340_MOESM2_ESM.xlsx-Sheet1-Unnamed_4

Genes (13): MYH11, FHL2, CYP17A1, LGALS3, INSL3, TAGLN, INHBA, CYP11A1, STAR, IGFBP5, APOE, MGP, ACTA2
Column: 40104_2025_1340_MOESM2_ESM.xlsx-Sheet1-Unnamed_5

Paper: PMC12874701
